Paper: PMC12293780
Source: Rummagene, which extracts columns of genes from supplementary tables. Genes are given as human symbols even where the study used another organism, and not in the table's order.

Column: cimb-47-00520.nxml-Table_1-Unnamed_0
Genes (11): AMBRA1, ATG12, ATG5, BCL2, CASP3, CASP7, CASP8, CTSB, DRAM1, TGM2, UVRAG

Column: cimb-47-00520.nxml-Table_3-Phosphoprotein
Genes (16): AKT1, AKT1S1, CHEK2, CREB1, EGFR, HSPB1, MAP2K1, MAPK3, MARCKS, MTOR, NFKBIA, PTK2, RPS6KA1, SMAD3, STAT3, TP53
